Paper: PMC4085775
Gene lists read by software from the paper's tables and supplementary files (Rummagene). Names were converted to human gene symbols, whatever the organism studied; row order is not kept.

Column: v1.xml-Table_1-Gene_Selected_for_Independent_Validation
Genes (25): BCL2 KCNQ1 ENPEP KRT86 HSPA5 VAV1 GP1BB DDX49 SLC16A3 AHNAK IGF1 CASP8 GABRR2 GATA4 RASSF5 SERPINB5 MTHFR VHL MEPCE GALR1 INS MEST ZNF512 GPX4 SULT1C2

Column: v1.xml-Table_2-GeneName
Genes (17): BEST1 RASSF5 NMUR1 IGFBP5 VHL LGALS2 TIMP4 CASP8 INS EDA2R ITGB4 GRB10 SULT1C2 ENPEP SLC16A3 KANK1 VAV1

Column: v1.xml-Table_3-Gene_Name
Genes (7): INS GRB10 EDA2R KANK1 VHL LGALS2 NMUR1
